Paper: PMC9289175
Source: Rummagene, which extracts columns of genes from supplementary tables. Genes are given as human symbols even where the study used another organism, and not in the table's order.

Column: dddt-16-2213.nxml--Gene
Caption: reagent protocol (Invitrogen) was used to isolate the total mRNA, which was then reverse-transcribed. **Table 1**  Primer ListCCL3CCL5CCR9CCR10CXCL2ALPOCNCOL1BMP2RUNX2OsterixActin
Genes (8): BGLAP, BMP2, CCL3, CCL5, CCR10, CCR9, CXCL2, RUNX2
